Paper: PMC13056121
Gene lists read by software from the paper's tables and supplementary files (Rummagene). Names were converted to human gene symbols, whatever the organism studied; row order is not kept.

Column: pnas.2424461123.sapp.pdf-0-Gene
Genes (41): CASP14, APOD, ALB, ACTC1, SERPINB3, UBC, POTEE, TGM3, KRT25, DSC1, KRT2, DSG1, ACTA1, ACTG1, DCD, POTEI, JUP, KRT6C, DSP, KRT10, ACTB, FLG, KRT5, KRT27, KRT1, FLG2, SBSN, KRT9, POTEF, ACTA2, LYZ, KRT16, KRT14, KPRP, UBA52, AZGP1, ACTG2, RPS27A, POTEJ, UBB, HRNR
